Paper: PMC5384662
Source: Rummagene, which extracts columns of genes from supplementary tables. Genes are given as human symbols even where the study used another organism, and not in the table's order.

Column: pone.0175045.s002.xlsx-miR-374b-5p-Abbreviation
Caption: suggested by the manufacturer. The predicted mRNA targets for each miRNA are listed in **S2 File**  Putative mRNA targets.Putative mRNA targets for individual miRNAs as predicted by miRDB [15]. Only mRNAs with a predicted target score of ≥80 are included. Includes tab for shared mRNAs which were targeted by multiple miRNAs.(XLSX)  Click here for additional data file
Genes (246): ABAT ACSL6 ACVR2B ADAM10 ADAMTSL3 ADD3 AFF1 AGPAT5 AHDC1 AHI1 AHR ARHGAP20 ARHGEF40 ASB5 ASCL1 ATAD2 BHLHE40 BOLA3 BUB3 C11orf58 C11orf87 C3orf70 C5orf24 CAAP1 CACNB2 CADM2 CAMSAP2 CAND1 CAPZA2 CASP12 CAV2 CCDC126 CCL2 CCNE2 CDC14A CDC42BPB CDS1 CEBPB CELF4 CEMIP CERS3 CGNL1 CNTN1 CNTN4 CRIM1 CRTC2 CSGALNACT2 CXADR CYP26B1 DBR1 DCAF10 DCAF6 DCDC2 DENND1B DLG3 DMXL1 DNAAF4 DPP8 DSG2 EDAR EIF2S2 EN1 ETV6 EYA1 FAF2 FAM222B FBXO42 FGF9 FGFR2 FRMD3 GABRA1 GABRG1 GABRG2 GADD45A GATA3 GBX2 GDAP2 GNB2 GRXCR1 HAPLN1 HAPSTR1 HECTD1 HECTD4 HERC2 HIBADH HOMER1 HOXA10 HR HUNK IFIT5 IGFBP3 IL22 IQSEC2 IRF2BP2 ITGA2 KAT6A KDSR KIF20A KLHL29 KTN1 LCA5 LCOR LDLRAD4 LIN54 LOXL2 LPAR1 LRP12 LRRTM3 MAP4K3 MAP9 MAPK6 MBLAC2 MBNL2 MCTP2 MED13 MEF2D METRNL MEX3B MGAT4A MKX MME MMP14 MORC3 MYO16 MYO5A MYO5C N4BP2 NCK1 NCOA1 NCOA6 NEO1 NETO1 NHLRC2 NIPBL NKX2-2 NMT1 NT5DC1 NTF3 OCRL OLFM3 PAPPA PAQR3 PARD6B PARP8 PCNX1 PDE10A PDE4B PDE4D PDE7B PDLIM5 PELI1 PFKFB2 PHACTR2 PIGW PITX2 PLPP3 POLK PPAT PPP1R2 PPP6R1 PRDM1 PROK2 PRR16 PRRG1 PTEN PTPN12 PTPN14 RBSN RC3H2 RELCH RER1 RFX4 RGS1 RGS4 RNF214 RNLS RPS6KA6 RSF1 SCN5A SCRN3 SGPP1 SHPRH SLC24A2 SLC25A46 SLC35D3 SLIT3 SLITRK1 SMAD2 SOS1 SP1 SP4 SPIN1 SPOPL SPRY2 SRSF7 STK38L SYNE1 SYT1 TACC1 TAF4B TAF5L TBC1D23 TBC1D9 TCERG1 TCF12 TET3 TGFA TIGD4 TLE4 TMED5 TMEM108 TMEM123 TMEM161B TMEM192 TMEM245 TMEM38B TMPRSS11B TNRC6A TRAPPC8 TTLL7 TXLNB UBE2D1 UBE2W UBE3A UHMK1 UST VAMP2 VNN1 WASHC4 WNT3 WNT5A WWTR1 YME1L1 YTHDF1 ZBTB34 ZBTB35 ZBTB43 ZC3H7B ZCCHC14 ZCCHC9 ZDHHC5 ZFP37 ZNF280D ZNF423 ZNF711 ZSWIM6

Column: pone.0175045.s002.xlsx-miR-133b-3p-Abbreviation
Genes (119): ADCYAP1 AGO1 AKAP9 ANKRD12 ANKRD28 ANKRD44 ARFGEF1 ARHGAP12 ASH1L BAZ2A BICC1 BNIP3L BTBD3 CAPN15 CCNDBP1 CDK13 CELF4 CELF5 CLTA CMPK1 CNN2 CRTAM DOLPP1 EBF2 EDEM1 EGFR EIF4A1 ELFN1 EMP2 ENPP5 FAIM FBXL2 FHIP2A FOXP2 FTL GABARAPL1 GABPB2 GARNL3 GLOD4 GPM6A GRID2 HMGCLL1 HS2ST1 KCTD20 LANCL2 LASP1 LHFPL6 LHX5 MACO1 MAML1 MTMR4 MYH9 MYRF NCAN NCOA7 NUP153 NUP160 OSCAR PAN3 PCGF2 PDE1C PITPNM2 PPP2CA PPP2CB PRAF2 PRELID3B PRRT2 PTBP1 PTH1R PTPRK PTPRO PTPRZ1 RAVER1 RBMX RBMXL1 RIC1 SACM1L SEC61B SEPHS2 SESN1 SF3B4 SGK1 SGMS2 SGPP1 SGTB SHISA5 SIMC1 SLC25A38 SLC30A7 SLC39A1 SLC4A1 SLC50A1 SLC6A1 SMARCD1 SNRK SRGAP2 STXBP6 SUPT16H SV2A TAGLN2 TBPL1 TET3 TFAP2D TLCD3A TMEM128 TMEM167A TMEM170B TRAM2 UBA2 UBE2Q1 USP32 VAT1 VPS54 YAF2 ZBTB35 ZC3H11A ZC3H7A ZIC3 ZSCAN16

Column: pone.0175045.s002.xlsx-miR-204b-5p-Abbreviation
Genes (234): ABHD13 ABRAXAS2 ACADL ACAT1 ACSL4 ADCY6 ADORA2A AFAP1 AFF1 ALCAM ALPL ANKRD13A ANO6 AP1S2 AP1S3 AP2A2 AP3M1 ARCN1 ARHGEF33 ARL8B ATF6 ATP10B B3GNT5 BCL11B BTBD1 C2CD2 C2orf68 C9orf72 CAMK1 CAPRIN1 CCDC144A CCNT2 CD226 CDK13 CELSR3 CHD5 CHN2 CHORDC1 CLMP COL5A3 CORO1C COX10 COX5A DCUN1D3 DDX3Y DENND5A DHH DLG5 DMD DMTF1 DNAJC13 DNM2 DPF1 DUSP19 DVL3 EBF2 EDEM1 EIF2AK3 ELL2 EPHA5 EPHA7 EPHB2 EPHB6 EVA1C EVC2 EZR FARP1 FBN2 FBXW7 FHIP1B FLVCR2 FOXC1 FRAS1 FRS2 FZD4 GABRG1 GAPVD1 GCNT2 GDNF GGA2 GNRHR HAPSTR1 HAS2 HGSNAT HNRNPA2B1 HNRNPUL1 HOOK3 HS2ST1 HYCC1 IGF2R IL7R ILDR2 INPP4A INTS2 IRF6 ITPR1 JAK2 JARID2 KCNA1 KCTD1 KDM4C KHDRBS1 KHDRBS3 KIAA1549 KLF12 KXD1 LATS1 LATS2 LCORL LIG3 LPAR1 LRP2 LSM5 M6PR MAP3K3 MAPRE2 METAP1 MGAT3 MLXIP MMGT1 MMP16 MON2 MTMR6 MUCL3 MYSM1 NAA15 NAPG NBEA NBR1 NCOA7 NDRG3 NEMP2 NEXMIF NOP10 NOVA1 NOX4 NR3C1 NR3C2 NR4A2 NRBF2 NTRK2 NUAK1 OTUD7B PCGF3 PCYT1B PHF13 PHOX2B PID1 PLEKHM3 PLXNA2 PPM1K PRDM2 PRRX1 PTPRD PTPRT RAB10 RAB22A RAP2C RASA3 RELL1 RERE RHOBTB3 RICTOR RIMS2 RIOK1 RNF170 RPS6KA5 RPS6KC1 RREB1 RSPO4 RTKN2 RUBCN SAMD5 SASS6 SCML2 SEC22A SEC24D SF3B1 SGIP1 SHC1 SIRT1 SLC12A6 SLC16A6 SLC17A5 SLC24A2 SLC25A24 SLC36A4 SLC43A1 SLITRK4 SOCS6 SOCS7 SOS1 SOX11 SOX14 SPRED1 SPRYD7 SS18 SSRP1 STXBP5 TAF5 TANC2 TCF12 TENT5A TGFBR2 THPO THSD4 TMEM181 TMEM64 TOX3 TPPP TPRG1L TRIM66 TRIP12 TTYH1 UEVLD VANGL1 VGLL3 VWA8 WDR76 XPO5 YARS1 ZBTB34 ZC4H2 ZDHHC14 ZDHHC17 ZFHX3 ZFP91 ZMYND8 ZNF282 ZNF335 ZNF367 ZNF423 ZNF521 ZNF654

Column: pone.0175045.s002.xlsx-miR-454-3p-Abbreviation
Genes (270): ABCB7 ABHD3 ABRAXAS2 ACBD5 ACSL4 ACVR1 ADCY1 AGFG1 AGO4 ALDH3A2 ANKIB1 ANKRD13C APCDD1 APPL1 ARAP2 ARHGAP1 ARHGAP12 ARHGAP21 ARID4B ARL6IP1 ASXL2 ATG16L1 ATG2B ATP6V1B2 BAG5 BLCAP BMPR2 BRWD1 BRWD3 BTAF1 BTBD7 BTF3L4 C5 CAMTA1 CAPRIN2 CBFB CBY1 CCDC126 CCDC6 CD69 CDK19 CDS1 CEP170 CEP55 CFL2 CGGBP1 CHD5 CHST1 CLCN3 CLCN5 CLIP1 CLTC CMPK1 CNOT4 CNOT7 COL19A1 CPEB1 CRACD CSMD1 CYSLTR1 DAAM1 DCBLD2 DDX6 DENND4C DGKE DIAPH3 DICER1 DLG5 DLL1 DSEL DYNC1LI2 DYNLL2 EFR3A EIF4E2 ELK3 ENDOD1 ENPP4 ENPP5 EPC2 EPS15 ERBIN ERCC4 EXOC5 FAM169A FAM234A FBXO28 FBXO48 FIBIN FMR1 FSTL5 FZD6 G0S2 GABRR1 GAREM1 GJA1 GPR158 GRB10 HABP4 HEG1 HIVEP2 HPRT1 HS3ST5 IL15 IMPDH1 INO80 ITGB8 ITPR1 JADE1 JARID2 KBTBD8 KCNA4 KDM2A KIF13A KMT2C LCLAT1 LCORL LDAF1 LDLR LGALSL LMLN LONRF1 LONRF3 LRIG1 LRP6 LRP8 LY75 MAP3K12 MAP3K20 MAPK1 MAT2B MB21D2 MBD2 MBNL1 MDFIC MDM4 MECP2 MEMO1 MEOX2 MFSD6 MID1IP1 MIER1 MIER3 MIGA2 MLLT6 MMGT1 MPHOSPH9 MSMO1 MYBL1 MYT1L NAA30 NCKAP5 NDEL1 NEUROG1 NHLH2 NIPA1 NKAPD1 NPEPL1 NPTN NRBF2 NSD3 NUS1 PAK6 PAN3 PDGFRA PEX5L PHAF1 PHF20 PIGA PIK3CB PIKFYVE PIP4P2 PLAA PLCB1 POU4F1 PPARG PPP6R3 PRKAA1 PRKAA2 PRUNE2 PSAP PTEN PTP4A1 PTPRG PXDN PXK PXYLP1 R3HDM1 RAB9B RAD51B RALBP1 RALGPS2 RAP2C RAPGEF4 RBBP8 RBM25 RFX7 RNF145 RNF216 RNF38 RO60 ROBO2 RPS6KA5 RTCA RTN1 RUNX3 SASH1 SDC4 SECISBP2L SEL1L3 SERINC3 SH3D19 SHANK2 SKIDA1 SLAIN1 SLC12A7 SLC35D1 SLC44A1 SLC6A6 SLC8A1 SLMAP SMARCD2 SMOC1 SMOC2 SNX2 SNX5 SOCS5 SOS2 SPART SPATA2 SPEN SPOCK1 ST18 STIM2 STX6 SULF1 SYBU SYT6 SZRD1 TAF4B TBC1D8 TBL1XR1 TET3 TFCP2L1 TGFBR2 THOP1 THSD7A TMEM50B TOGARAM1 TRIM37 TSC1 UBA3 UBE2D2 UBE3B UBXN2B ULK2 USP33 VPS37A WASL WDFY3 WDR47 WEE1 WNK1 ZBTB18 ZBTB4 ZFPM2 ZFYVE26 ZFYVE9 ZMAT3 ZNF217 ZNF711

Column: pone.0175045.s002.xlsx-miR-486-5p-Abbreviation
Genes (59): ABHD17B ADAMTSL1 ARHGAP5 ARID4B ATXN7L3 BCORL1 BTAF1 BTBD3 C19orf73 CADM1 CCDC14 CCDC85C CD247 CERT1 CNKSR2 CNTNAP4 COPS7B CREBRF CTDSPL2 DCC DENND2B DERL1 DOCK3 EPHA3 FAHD1 FGF13 FOXO1 GPR153 HAT1 LINGO4 LMTK2 MARK1 MATN2 MCMDC2 MXI1 NCKAP5 NCOA6 NEUROD6 NR2C2 PDZRN3 PIK3AP1 PIK3R1 PLAGL2 PTEN PTPN12 PYCR2 RBPJ SLC10A7 SLC12A5 SMOC1 SNRPD1 SP5 STK26 STK4 TOB1 TRIM36 TRNT1 VANGL1 ZNF331

Column: pone.0175045.s002.xlsx-Shared_targets-Late_Gestation_mRNA_targets
Genes (29): ABRAXAS2 ACSL4 ARHGAP12 ARID4B BTAF1 BTBD3 CDK13 CHD5 CMPK1 DLG5 EBF2 EDEM1 ENPP5 HS2ST1 ITPR1 JARID2 LCORL MMGT1 NCKAP5 NCOA7 NRBF2 PAN3 PTEN RAP2C RPS6KA5 SMOC1 TET3 TGFBR2 VANGL1
